Source: Rummagene, which extracts columns of genes from supplementary tables. Genes are given as human symbols even where the study used another organism, and not in the table's order.

Genes (8): MAGEA2, AR, MAGEC2, MAGEC1, MAGEA11, UXT, FLNA, HDAC6
Column: fonc-10-00784.nxml--Gene; Table_1.xlsx-Table1-Gene
Caption: of the most statistically significant CpG of each gene of interest are highlighted in **Table 3**  DNA methylation mean values between MBC and gynecomastia of the most statistically significant CpG of each gene of interest (*p < 0.05)UXTHDAC6ARMAGEC1MAGEC2MAGEA11MAGEA2FLNA

Genes (7): UXT, AR, MAGEC2, MAGEA11, HDAC6, MAGEC1, MAGEA2
Column: fonc-10-00784.nxml--ENSEMBL

Paper: PMC7313421
